Paper: PMC10115638 (part 1 of 6)
Source: Rummagene, which extracts columns of genes from supplementary tables. Genes are given as human symbols even where the study used another organism, and not in the table's order.

Column: 41591_2023_2255_MOESM4_ESM.xlsx-PA_PF_amplifications-Supplementary_Table_2_Significant_regions_of_DNA_copy-number_alterations_by_DNA_methylation_class; 41591_2023_2255_MOESM4_ESM.xlsx-PA_midline_amplifications-Extended_Data_Table_2_Significant_regions_of_DNA_copy-number_alterations_by_DNA_methylation_class
Caption: methylation classes (Fig. 1c, Extended Data Fig. 1 and Supplementary Table 1). Besides LGG (**2**)  Supplementary Table 2
Genes (20): ADCK2, BRAF, CLEC2L, DENND2A, HIPK2, IFT56, KDM7A, KIAA1549, KLRG2, LUC7L2, MKRN1, MRPS33, NDUFB2, PARP12, RAB19, SLC37A3, TBXAS1, UBN2, ZC3HAV1, ZC3HAV1L

Column: 41591_2023_2255_MOESM4_ESM.xlsx-PA_PF_amplifications-Unnamed_2
Caption: methylation classes (Fig. 1c, Extended Data Fig. 1 and Supplementary Table 1). Besides LGG (**2**)  Supplementary Table 2
Genes (23): CCNB1IP1, OR11G2, OR11H12, OR11H2, OR11H4, OR11H6, OR4K1, OR4K13, OR4K14, OR4K15, OR4K17, OR4K2, OR4K5, OR4L1, OR4M1, OR4N2, OR4N5, OR4Q3, PARP2, POTEG, POTEM, TEP1, TTC5

Column: 41591_2023_2255_MOESM4_ESM.xlsx-PA_PF_amplifications-Unnamed_3
Caption: methylation classes (Fig. 1c, Extended Data Fig. 1 and Supplementary Table 1). Besides LGG (**2**)  Supplementary Table 2
Genes (6): ARL17A, ARL17B, KANSL1, LRRC37A, MAPT, STH

Column: 41591_2023_2255_MOESM4_ESM.xlsx-PA_PF_amplifications-Unnamed_5; 41591_2023_2255_MOESM4_ESM.xlsx-PA_midline_amplifications-Unnamed_3
Caption: methylation classes (Fig. 1c, Extended Data Fig. 1 and Supplementary Table 1). Besides LGG (**2**)  Supplementary Table 2
Genes (22): DEFB103A, DEFB103B, DEFB104A, DEFB104B, DEFB105A, DEFB105B, DEFB106A, DEFB106B, DEFB107A, DEFB107B, DEFB109B, DEFB4A, DEFB4B, FAM90A10, FAM90A14, FAM90A18, FAM90A19, FAM90A7, FAM90A8, FAM90A9, SPAG11A, SPAG11B

Column: 41591_2023_2255_MOESM4_ESM.xlsx-PA_PF_deletions-Extended_Data_Table_2_Significant_regions_of_DNA_copy-number_alterations_by_DNA_methylation_class; 41591_2023_2255_MOESM4_ESM.xlsx-PXA_deletions-Unnamed_3; 41591_2023_2255_MOESM4_ESM.xlsx-DMG_H3K27_deletions-Unnamed_2; 41591_2023_2255_MOESM4_ESM.xlsx-MB_G4_deletions-Unnamed_15; 41591_2023_2255_MOESM4_ESM.xlsx-Schwannoma_deletions-Unnamed_2
Caption: methylation classes (Fig. 1c, Extended Data Fig. 1 and Supplementary Table 1). Besides LGG (**2**)  Supplementary Table 2
Genes (18): CABS1, CSN1S1, CSN2, CSN3, FDCSP, HTN1, HTN3, ODAM, OPRPN, PRR27, SMR3A, SMR3B, STATH, SULT1B1, SULT1E1, UGT2A1, UGT2A2, UGT2B4

Column: 41591_2023_2255_MOESM4_ESM.xlsx-PA_PF_deletions-Unnamed_3; 41591_2023_2255_MOESM4_ESM.xlsx-DMG_H3K27_deletions-Unnamed_4
Caption: methylation classes (Fig. 1c, Extended Data Fig. 1 and Supplementary Table 1). Besides LGG (**2**)  Supplementary Table 2
Genes (22): CCNB1IP1, OR11G2, OR11H12, OR11H2, OR11H4, OR11H6, OR4K1, OR4K13, OR4K14, OR4K15, OR4K17, OR4K2, OR4K5, OR4L1, OR4M1, OR4N2, OR4N5, OR4Q3, PARP2, POTEG, POTEM, TTC5

Column: 41591_2023_2255_MOESM4_ESM.xlsx-PA_PF_deletions-Unnamed_4
Caption: methylation classes (Fig. 1c, Extended Data Fig. 1 and Supplementary Table 1). Besides LGG (**2**)  Supplementary Table 2
Genes (9): ARL17A, ARL17B, KANSL1, LRRC37A, LRRC37A2, MAPT, NSF, SPPL2C, STH

Column: 41591_2023_2255_MOESM4_ESM.xlsx-PA_PF_deletions-Unnamed_13
Caption: methylation classes (Fig. 1c, Extended Data Fig. 1 and Supplementary Table 1). Besides LGG (**2**)  Supplementary Table 2
Genes (6): ALX1, LRRIQ1, NTS, RASSF9, SLC6A15, TSPAN19

Column: 41591_2023_2255_MOESM4_ESM.xlsx-PA_PF_deletions-Unnamed_14
Caption: methylation classes (Fig. 1c, Extended Data Fig. 1 and Supplementary Table 1). Besides LGG (**2**)  Supplementary Table 2
Genes (5): BMP5, COL21A1, GFRAL, HCRTR2, HMGCLL1

Column: 41591_2023_2255_MOESM4_ESM.xlsx-PA_PF_deletions-Unnamed_17
Caption: methylation classes (Fig. 1c, Extended Data Fig. 1 and Supplementary Table 1). Besides LGG (**2**)  Supplementary Table 2
Genes (7): OR2AK2, OR2L13, OR2L2, OR2L3, OR2L8, OR2T8, OR2W3

Column: 41591_2023_2255_MOESM4_ESM.xlsx-PA_PF_deletions-Unnamed_18
Caption: methylation classes (Fig. 1c, Extended Data Fig. 1 and Supplementary Table 1). Besides LGG (**2**)  Supplementary Table 2
Genes (8): C3orf38, CADM2, CGGBP1, CHMP2B, HTR1F, POU1F1, VGLL3, ZNF654

Column: 41591_2023_2255_MOESM4_ESM.xlsx-PA_PF_deletions-Unnamed_19
Caption: methylation classes (Fig. 1c, Extended Data Fig. 1 and Supplementary Table 1). Besides LGG (**2**)  Supplementary Table 2
Genes (7): BCHE, OTOL1, SERPINI2, SI, SLITRK3, WDR49, ZBBX

Column: 41591_2023_2255_MOESM4_ESM.xlsx-PA_PF_deletions-Unnamed_20
Caption: methylation classes (Fig. 1c, Extended Data Fig. 1 and Supplementary Table 1). Besides LGG (**2**)  Supplementary Table 2
Genes (40): DND1, HARS1, HARS2, IK, NDUFA2, PCDHA1, PCDHA10, PCDHA11, PCDHA12, PCDHA13, PCDHA2, PCDHA3, PCDHA4, PCDHA5, PCDHA6, PCDHA7, PCDHA8, PCDHA9, PCDHAC1, PCDHAC2, PCDHB1, PCDHB10, PCDHB11, PCDHB12, PCDHB13, PCDHB14, PCDHB15, PCDHB16, PCDHB2, PCDHB3, PCDHB4, PCDHB5, PCDHB6, PCDHB7, PCDHB8, PCDHB9, SLC25A2, TMCO6, WDR55, ZMAT2

Column: 41591_2023_2255_MOESM4_ESM.xlsx-PA_PF_deletions-Unnamed_22; 41591_2023_2255_MOESM4_ESM.xlsx-PA_midline_deletions-Unnamed_14
Caption: methylation classes (Fig. 1c, Extended Data Fig. 1 and Supplementary Table 1). Besides LGG (**2**)  Supplementary Table 2
Genes (35): ASPM, ATP6V1G3, B3GALT2, BRINP3, C1orf53, CDC73, CFH, CFHR1, CFHR2, CFHR3, CFHR4, CFHR5, CRB1, DENND1B, F13B, GLRX2, HMCN1, KCNT2, LHX9, NEK7, ODR4, PDC, PLA2G4A, PRG4, PTGS2, PTPRC, RGS1, RGS13, RGS18, RGS2, RGS21, RO60, TPR, UCHL5, ZBTB41

Column: 41591_2023_2255_MOESM4_ESM.xlsx-PA_PF_deletions-Unnamed_23
Caption: methylation classes (Fig. 1c, Extended Data Fig. 1 and Supplementary Table 1). Besides LGG (**2**)  Supplementary Table 2
Genes (9): COBLL1, CSRNP3, GALNT3, GRB14, SCN1A, SCN2A, SCN3A, SLC38A11, TTC21B

Column: 41591_2023_2255_MOESM4_ESM.xlsx-PA_PF_deletions-Unnamed_24
Caption: methylation classes (Fig. 1c, Extended Data Fig. 1 and Supplementary Table 1). Besides LGG (**2**)  Supplementary Table 2
Genes (9): FCGR1A, H2BC18, H3C13, NBPF15, PPIAL4A, PPIAL4C, PPIAL4D, PPIAL4E, PPIAL4F

Column: 41591_2023_2255_MOESM4_ESM.xlsx-PA_PF_deletions-Unnamed_25
Caption: methylation classes (Fig. 1c, Extended Data Fig. 1 and Supplementary Table 1). Besides LGG (**2**)  Supplementary Table 2
Genes (19): HACD4, IFNA1, IFNA10, IFNA13, IFNA14, IFNA16, IFNA17, IFNA2, IFNA21, IFNA4, IFNA5, IFNA6, IFNA7, IFNA8, IFNB1, IFNE, IFNW1, KLHL9, MTAP

Column: 41591_2023_2255_MOESM4_ESM.xlsx-PA_PF_deletions-Unnamed_26
Caption: methylation classes (Fig. 1c, Extended Data Fig. 1 and Supplementary Table 1). Besides LGG (**2**)  Supplementary Table 2
Genes (346): AARS2, ABCC10, ABCF1, ABHD16A, ADGRF1, ADGRF4, ADGRF5, AGER, AGPAT1, AIF1, ANKS1A, APOBEC2, APOM, ARMC12, ATAT1, ATF6B, ATP6V1G2, B3GALT4, BAG6, BAK1, BICRAL, BLTP3A, BNIP5, BRD2, BRPF3, BTBD9, BTNL2, BYSL, C2, C4A, C4B, C6orf132, C6orf136, C6orf141, C6orf15, C6orf47, C6orf89, CAPN11, CCDC167, CCHCR1, CCND3, CD2AP, CDC5L, CDKN1A, CDSN, CENPQ, CFB, CLIC1, CLIC5, CLPS, CLPSL1, CLPSL2, CMTR1, CNPY3, COL11A2, CPNE5, CRIP3, CRISP1, CRISP2, CRISP3, CSNK2B, CUL7, CUL9, CUTA, CYP21A2, CYP39A1, DAAM2, DAXX, DDAH2, DDR1, DDX39B, DEF6, DEFB110, DEFB112, DEFB113, DEFB114, DHX16, DLK2, DNAH8, DNPH1, DRC5, DXO, EGFL8, EHMT2, ENPP4, ENPP5, ETV7, FANCE, FGD2, FKBP5, FKBPL, FLOT1, FOXP4, FRS3, GABBR1, GLO1, GLP1R, GLYATL3, GNL1, GNMT, GPANK1, GPSM3, GRM4, GTF2H4, GTPBP2, GUCA1A, GUCA1B, HFE, HLA-A, HLA-B, HLA-C, HLA-DMA, HLA-DMB, HLA-DOA, HLA-DOB, HLA-DPA1, HLA-DPB1, HLA-DQA1, HLA-DQA2, HLA-DQB1, HLA-DQB2, HLA-DRA, HLA-DRB1, HLA-DRB5, HLA-E, HLA-F, HLA-G, HMGA1, HSD17B8, HSP90AB1, HSPA1A, HSPA1B, HSPA1L, IER3, ILRUN, IP6K3, ITPR3, KCNK16, KCNK17, KCNK5, KCTD20, KIF6, KIFC1, KLC4, KLHDC3, LEMD2, LHFPL5, LRFN2, LRRC73, LSM2, LST1, LTA, LTB, LY6G5B, LY6G5C, LY6G6C, LY6G6D, LY6G6F, MAD2L1BP, MAPK13, MAPK14, MAS1L, MCCD1, MDC1, MDFI, MDGA1, MEA1, MED20, MEP1A, MICA, MICB, MLN, MMUT, MOCS1, MOG, MPIG6B, MRPL14, MRPL2, MRPS10, MRPS18A, MRPS18B, MSH5, MTCH1, MUC21, MUC22, MUCL3, NCR2, NCR3, NELFE, NEU1, NFKBIE, NFKBIL1, NFYA, NOTCH4, NRM, NUDT3, OARD1, OPN5, OR10C1, OR11A1, OR12D2, OR12D3, OR14J1, OR2B3, OR2H1, OR2H2, OR2J2, OR2J3, OR2W1, OR5V1, PACSIN1, PBX2, PEX39, PEX6, PFDN6, PGC, PGK2, PHF1, PI16, PIM1, PLA2G7, PNPLA1, POLH, POLR1C, POLR1H, POU5F1, PPARD, PPIL1, PPP1R10, PPP1R11, PPP1R18, PPP2R5D, PPT2, PRICKLE4, PRPH2, PRR3, PRRC2A, PRRT1, PSMB8, PSMB9, PSORS1C1, PSORS1C2, PTCHD4, PTCRA, PTK7, PXT1, RCAN2, RGL2, RHAG, RING1, RNF39, RNF5, RNF8, RPL10A, RPL7L1, RPP21, RPS10, RPS10-NUDT3, RPS18, RRP36, RSPH9, RUNX2, RXRB, SAPCD1, SAYSD1, SCUBE3, SFTA2, SKIC2, SLC22A7, SLC25A27, SLC26A8, SLC29A1, SLC35B2, SLC39A7, SLC44A4, SMIM29, SNRPC, SPATS1, SPDEF, SRF, SRPK1, SRSF3, STK38, SUPT3H, SYNGAP1, TAF11, TAF8, TAP1, TAP2, TAPBP, TBC1D22B, TBCC, TCF19, TCP11, TDRD6, TEAD3, TFAP2D, TFEB, TJAP1, TMEM151B, TMEM217, TMEM63B, TNF, TNFRSF21, TNXB, TOMM6, TREM1, TREM2, TREML1, TREML2, TREML4, TRERF1, TRIM10, TRIM15, TRIM26, TRIM31, TRIM39, TRIM39-RPP21, TRIM40, TSBP1, TSPO2, TTBK1, TUBB, TULP1, UBD, UBR2, UNC5CL, UQCC2, USP49, VARS1, VARS2, VEGFA, VPS52, VWA7, WDR46, WHR1, XPO5, YIPF3, ZBTB12, ZBTB22, ZBTB9, ZFAND3, ZFP57, ZNF311, ZNF318, ZNF76

Column: 41591_2023_2255_MOESM4_ESM.xlsx-PA_PF_deletions-Unnamed_30
Caption: methylation classes (Fig. 1c, Extended Data Fig. 1 and Supplementary Table 1). Besides LGG (**2**)  Supplementary Table 2
Genes (811): AARS2, ABCC10, ABCF1, ABHD16A, ABRACL, ABT1, ACOT13, ADGRB3, ADGRF1, ADGRF4, ADGRF5, ADTRP, AFG1L, AGER, AGPAT1, AHI1, AIF1, AK9, AKAP7, AKIRIN2, ALDH5A1, ALDH8A1, AMD1, ANKRD6, ANKS1A, APOBEC2, APOM, ARFGEF3, ARG1, ARHGAP18, ARMC12, ARMC2, ASCC3, ASF1A, ATAT1, ATF6B, ATG5, ATP6V1G2, ATXN1, B3GALT4, B3GAT2, BACH2, BAG2, BAG6, BAK1, BCKDHB, BCLAF1, BEND3, BEND6, BICRAL, BLOC1S5, BLTP3A, BMP5, BNIP5, BRD2, BRPF3, BTBD9, BTN1A1, BTN2A1, BTN2A2, BTN3A1, BTN3A2, BTN3A3, BTNL2, BYSL, C2, C4A, C4B, C6orf132, C6orf136, C6orf141, C6orf15, C6orf163, C6orf47, C6orf52, C6orf58, C6orf62, C6orf89, CALHM4, CALHM5, CALHM6, CAP2, CAPN11, CARMIL1, CASP8AP2, CCDC167, CCDC28A, CCHCR1, CCN2, CCN6, CCNC, CCND3, CD109, CD164, CD2AP, CD83, CDC40, CDC50A, CDC5L, CDK19, CDKAL1, CDKN1A, CDSN, CENPQ, CENPW, CEP162, CEP57L1, CEP85L, CFAP206, CFB, CGA, CGAS, CILK1, CITED2, CLIC1, CLIC5, CLPS, CLPSL1, CLPSL2, CLVS2, CMTR1, CNPY3, CNR1, COL10A1, COL11A2, COL12A1, COL19A1, COL21A1, COL9A1, COQ3, COX7A2, CPNE5, CRIP3, CRISP1, CRISP2, CRISP3, CSNK2B, CTAGE9, CUL7, CUL9, CUTA, CYB5R4, CYP21A2, CYP39A1, DAAM2, DAXX, DCBLD1, DCDC2, DDAH2, DDO, DDR1, DDX39B, DDX43, DEF6, DEFB110, DEFB112, DEFB113, DEFB114, DEK, DHX16, DLK2, DNAH8, DNPH1, DOP1A, DPPA5, DRC5, DSE, DST, DTNBP1, DXO, E2F3, ECHDC1, ECT2L, EDN1, EEF1A1, EEF1E1, EFHC1, EGFL8, EHMT2, ELOVL2, ELOVL4, ELOVL5, ENPP1, ENPP3, ENPP4, ENPP5, EPB41L2, EPHA7, ERVFRD-1, ETV7, EYA4, EYS, FABP7, FAM135A, FAM162B, FAM184A, FAM229B, FAM8A1, FANCE, FAXC, FBXL4, FBXO9, FGD2, FHL5, FIG4, FILIP1, FKBP5, FKBPL, FLOT1, FOXO3, FOXP4, FRK, FRS3, FUT9, FYN, GABBR1, GABRR1, GABRR2, GCLC, GCM1, GCM2, GCNT2, GFOD1, GFRAL, GJA1, GJA10, GJB7, GLO1, GLP1R, GLYATL3, GMNN, GMPR, GNL1, GNMT, GOPC, GPANK1, GPLD1, GPR6, GPR63, GPRC6A, GPSM3, GPX5, GPX6, GRIK2, GRM4, GSTA1, GSTA2, GSTA3, GSTA4, GSTA5, GTF2H4, GTF3C6, GTPBP2, GUCA1A, GUCA1B, H1-1, H1-2, H1-3, H1-4, H1-5, H1-6, H2AC1, H2AC11, H2AC12, H2AC13, H2AC14, H2AC15, H2AC16, H2AC17, H2AC4, H2AC6, H2AC7, H2AC8, H2BC1, H2BC11, H2BC12, H2BC13, H2BC14, H2BC15, H2BC17, H2BC3, H2BC5, H2BC9, H3C1, H3C10, H3C11, H3C12, H3C2, H3C3, H3C4, H3C6, H3C7, H3C8, H4C1, H4C11, H4C12, H4C13, H4C2, H4C3, H4C4, H4C5, H4C6, H4C7, H4C8, H4C9, HACE1, HBS1L, HCRTR2, HDAC2, HDDC2, HDGFL1, HEBP2, HECA, HEY2, HFE, HINT3, HIVEP1, HLA-A, HLA-B, HLA-C, HLA-DMA, HLA-DMB, HLA-DOA, HLA-DOB, HLA-DPA1, HLA-DPB1, HLA-DQA1, HLA-DQA2, HLA-DQB1, HLA-DQB2, HLA-DRA, HLA-DRB1, HLA-DRB5, HLA-E, HLA-F, HLA-G, HMGA1, HMGCLL1, HMGN3, HMGN4, HS3ST5, HSD17B8, HSF2, HSP90AB1, HSPA1A, HSPA1B, HSPA1L, HTR1B, HTR1E, IBTK, ID4, IER3, IFNGR1, IL17A, IL17F, IL20RA, IL22RA2, ILRUN, IMPG1, IP6K3, IRAK1BP1, ITPR3, JARID2, KCNK16, KCNK17, KCNK5, KCNQ5, KCTD20, KDM1B, KHDC1, KHDC1L, KHDC3L, KHDRBS2, KIAA0319, KIAA0408, KIAA1586, KIF13A, KIF6, KIFC1, KLC4, KLHDC3, KLHL31, KLHL32, KPNA5, L3MBTL3, LAMA2, LAMA4, LCA5, LEMD2, LGSN, LHFPL5, LIN28B, LMBRD1, LRFN2, LRRC1, LRRC73, LSM2, LST1, LTA, LTB, LY6G5B, LY6G5C, LY6G6C, LY6G6D, LY6G6F, LYRM2, MAD2L1BP, MAK, MAN1A1, MANEA, MAP3K5, MAP3K7, MAP7, MAPK13, MAPK14, MARCKS, MAS1L, MBOAT1, MCCD1, MCHR2, MCM3, MCM9, MCUR1, MDC1, MDFI, MDGA1, MDN1, ME1, MEA1, MED20, MED23, MEP1A, METTL24, MICA, MICAL1, MICB, MLIP, MLN, MMS22L, MMUT, MOCS1, MOG, MOXD1, MPIG6B, MRAP2, MRPL14, MRPL2, MRPS10, MRPS18A, MRPS18B, MRS2, MSH5, MTCH1, MTCL3, MTFR2, MTO1, MTRES1, MUC21, MUC22, MUCL3, MYB, MYLIP, MYO6, NCOA7, NCR2, NCR3, NDUFAF4, NEDD9, NELFE, NEU1, NFKBIE, NFKBIL1, NFYA, NHLRC1, NHSL1, NKAIN2, NKAPL, NMBR, NOL7, NOTCH4, NR2E1, NRM, NRSN1, NT5DC1, NT5E, NUDT3, NUP153, NUS1, OARD1, OGFRL1, OLIG3, OOEP, OPN5, OR10C1, OR11A1, OR12D2, OR12D3, OR14J1, OR2A4, OR2B2, OR2B3, OR2B6, OR2H1, OR2H2, OR2J2, OR2J3, OR2W1, OR5V1, ORC3, OSTM1, PACSIN1, PAK1IP1, PAQR8, PBOV1, PBX2, PDE7B, PDSS2, PERP, PEX39, PEX6, PEX7, PFDN6, PGBD1, PGC, PGK2, PGM3, PHACTR1, PHF1, PHF3, PHIP, PI16, PIM1, PKHD1, PKIB, PLA2G7, PLN, PM20D2, PNISR, PNPLA1, PNRC1, POLH, POLR1C, POLR1H, POM121L2, POPDC1, POPDC3, POU3F2, POU5F1, PPARD, PPIL1, PPIL6, PPP1R10, PPP1R11, PPP1R18, PPP2R5D, PPT2, PRDM1, PRDM13, PREP, PRICKLE4, PRIM2, PRL, PRPH2, PRR3, PRRC2A, PRRT1, PRSS16, PRSS35, PSMB8, PSMB9, PSORS1C1, PSORS1C2, PTCHD4, PTCRA, PTK7, PTP4A1, PTPRK, PXT1, QRSL1, RAB23, RANBP9, RARS2, RBM24, RCAN2, REPS1, REV3L, RFPL4B, RFX6, RGL2, RHAG, RIMS1, RING1, RIPOR2, RIPPLY2, RNF144B, RNF146, RNF182, RNF217, RNF39, RNF5, RNF8, RNGTT, ROS1, RPF2, RPL10A, RPL7L1, RPP21, RPS10, RPS10-NUDT3, RPS12, RPS18, RRAGD, RRP36, RSPH4A, RSPH9, RSPO3, RTN4IP1, RUNX2, RWDD1, RWDD2A, RXRB, SACK1B, SAMD3, SAPCD1, SAYSD1, SCAND3, SCGN, SCML4, SCUBE3, SDHAF4, SEC63, SENP6, SERINC1, SESN1, SFTA2, SGK1, SH3BGRL2, SIM1, SIRT5, SKIC2, SLC16A10, SLC17A1, SLC17A2, SLC17A3, SLC17A4, SLC17A5, SLC18B1, SLC22A16, SLC22A7, SLC25A27, SLC26A8, SLC29A1, SLC2A12, SLC35A1, SLC35B2, SLC35B3, SLC35D3, SLC35F1, SLC39A7, SLC44A4, SLC60A2, SMAP1, SMIM13, SMIM29, SMIM8, SMPD2, SMPDL3A, SNAP91, SNRPC, SNX14, SNX3, SOBP, SOX4, SPACA1, SPATS1, SPDEF, SRF, SRPK1, SRSF12, SRSF3, STK38, STX7, SUPT3H, SYCP2L, SYNCRIP, SYNGAP1, TAAR1, TAAR2, TAAR5, TAAR6, TAAR8, TAAR9, TAF11, TAF8, TAP1, TAP2, TAPBP, TBC1D22B, TBC1D32, TBC1D7, TBCC, TBPL1, TBX18, TCF19, TCF21, TCP11, TDP2, TDRD6, TEAD3, TENT5A, TFAP2A, TFAP2B, TFAP2D, TFEB, THEMIS, TINAG, TJAP1, TMEM14A, TMEM14B, TMEM14C, TMEM151B, TMEM170B, TMEM200A, TMEM217, TMEM244, TMEM63B, TNF, TNFAIP3, TNFRSF21, TNXB, TOMM6, TPBG, TPD52L1, TPMT, TRAF3IP2, TRAM2, TRAPPC3L, TRDN, TREM1, TREM2, TREML1, TREML2, TREML4, TRERF1, TRIM10, TRIM15, TRIM26, TRIM27, TRIM31, TRIM38, TRIM39, TRIM39-RPP21, TRIM40, TRMT11, TSBP1, TSPO2, TSPYL1, TSPYL4, TTBK1, TTK, TUBB, TUBE1, TULP1, TXLNB, UBD, UBE2J1, UBE3D, UBR2, UFL1, UNC5CL, UQCC2, USP45, USP49, VARS1, VARS2, VEGFA, VGLL2, VNN1, VNN2, VPS52, VWA7, WASF1, WDR46, WHR1, XPO5, YIPF3, ZBTB12, ZBTB22, ZBTB24, ZBTB9, ZFAND3, ZFP57, ZKSCAN3, ZKSCAN4, ZKSCAN8, ZNF165, ZNF184, ZNF292, ZNF311, ZNF318, ZNF322, ZNF391, ZNF451, ZNF76, ZSCAN12, ZSCAN16, ZSCAN23, ZSCAN26, ZSCAN31, ZSCAN9, ZUP1

Column: 41591_2023_2255_MOESM4_ESM.xlsx-PA_PF_deletions-Unnamed_32
Caption: methylation classes (Fig. 1c, Extended Data Fig. 1 and Supplementary Table 1). Besides LGG (**2**)  Supplementary Table 2
Genes (25): HBB, HBD, HBE1, HBG1, HBG2, MMP26, OR51A2, OR51A4, OR51A7, OR51D1, OR51E1, OR51E2, OR51F1, OR51F2, OR51G1, OR51G2, OR51L1, OR51S1, OR51T1, OR51V1, OR52A1, OR52A5, OR52E2, OR52J3, OR52R1

Column: 41591_2023_2255_MOESM4_ESM.xlsx-PA_PF_deletions-Unnamed_33; 41591_2023_2255_MOESM4_ESM.xlsx-PA_midline_deletions-Unnamed_24
Caption: methylation classes (Fig. 1c, Extended Data Fig. 1 and Supplementary Table 1). Besides LGG (**2**)  Supplementary Table 2
Genes (308): ABCC4, ABHD13, ADPRHL1, AKAP11, ALG11, ALG5, ALOX5AP, AMER2, ANKRD10, ARGLU1, ARHGEF7, ARL11, ATP11A, ATP12A, ATP4B, ATP7B, ATP8A2, B3GLCT, BIVM, BIVM-ERCC5, BORA, BRCA2, C1QTNF9, C1QTNF9B, CAB39L, CARS2, CBY2, CCDC122, CCDC169, CCDC169-SOHLH2, CCDC70, CCNA1, CDADC1, CDC16, CDK8, CDX2, CHAMP1, CKAP2, CLDN10, CLN5, CLYBL, CNMD, COG3, COG6, COL4A1, COL4A2, COMMD6, CPAP, CPB2, CRYL1, CSNK1A1L, CUL4A, CYSLTR2, DACH1, DAOA, DCLK1, DCT, DCUN1D2, DGKH, DHRS12, DIAPH3, DIS3, DLEU7, DNAJC15, DNAJC3, DOCK9, DZIP1, EBPL, EDNRB, EEF1AKMT1, EFNB2, ELF1, ENOX1, EPSTI1, ERCC5, ERICH6B, ESD, EXOSC8, F10, F7, FAM124A, FAM216B, FARP1, FBXL3, FGF14, FGF9, FLT1, FLT3, FNDC3A, FOXO1, FREM2, FRY, GAS6, GGACT, GJA3, GJB2, GJB6, GPALPP1, GPC5, GPC6, GPR12, GPR18, GPR180, GPR183, GRK1, GRTP1, GSX1, GTF2F2, GTF3A, HMGB1, HNRNPA1L2, HS6ST3, HSPH1, HTR2A, IFT88, IL17D, ING1, INTS6, IPO5, IRS2, ITGBL1, ITM2B, KATNAL1, KBTBD6, KBTBD7, KCNRG, KCTD12, KCTD4, KL, KLF12, KLF5, KLHL1, KPNA3, LACC1, LAMP1, LATS2, LCP1, LHFPL6, LIG4, LMO7, LNX2, LPAR6, LRCH1, LRTM3, MAB21L1, MBNL2, MCF2L, MED4, MEDAG, METTL21C, MICU2, MIPEP, MLNR, MPHOSPH8, MRPL57, MRPS31, MTIF3, MTMR6, MTRF1, MTUS2, MYCBP2, MYO16, MZT1, N4BP2L1, N4BP2L2, NAA16, NALCN, NALF1, NAXD, NBEA, NDFIP2, NEK3, NEK5, NHLRC3, NUDT15, NUFIP1, NUP58, OBI1, OLFM4, OXGR1, PABPC3, PAN3, PARP4, PCCA, PCDH17, PCDH20, PCDH8, PCDH9, PCID2, PDS5B, PDX1, PHF11, PIBF1, POGLUT2, POLR1D, POMP, POSTN, POU4F1, PROSER1, PROZ, PRR20A, PRR20B, PRR20C, PRR20D, PRR20E, PSPC1, RAB20, RAP2A, RASA3, RASL11A, RB1, RBM26, RCBTB1, RCBTB2, RFC3, RFXAP, RGCC, RNASEH2B, RNF113B, RNF17, RNF6, RPL21, RUBCNL, RXFP2, SACS, SAP18, SCEL, SERP2, SERPINE3, SERTM1, SETDB2, SGCG, SHISA2, SIAH3, SKA3, SLAIN1, SLC10A2, SLC15A1, SLC25A15, SLC25A30, SLC46A3, SLC7A1, SLC9D1, SLITRK1, SLITRK5, SLITRK6, SMAD9, SOHLH2, SOX1, SOX21, SPACA7, SPART, SPATA13, SPRY2, SPRYD7, STARD13, STK24, STOML3, SUCLA2, SUGT1, SUPT20H, TBC1D4, TDRD3, TEX26, TEX29, TEX30, TFDP1, TGDS, THSD1, TM9SF2, TMEM255B, TMEM272, TMTC4, TNFRSF19, TNFSF11, TNFSF13B, TPP2, TPT1, TPTE2, TRIM13, TRPC4, TSC22D1, TTL, TUBA3C, TUBGCP3, UBAC2, UBL3, UCHL3, UFM1, UGGT2, UPF3A, URAD, USP12, USPL1, UTP14C, VPS36, VWA8, WASF3, WBP4, WDFY2, XPO4, ZAR1L, ZC3H13, ZDHHC20, ZIC2, ZIC5, ZMYM2, ZMYM5

Column: 41591_2023_2255_MOESM4_ESM.xlsx-PA_midline_amplifications-Unnamed_2; 41591_2023_2255_MOESM4_ESM.xlsx-PA-GG_hem_amplifications-Extended_Data_Table_2_Significant_regions_of_DNA_copy-number_alterations_by_DNA_methylation_class; 41591_2023_2255_MOESM4_ESM.xlsx-Ganglioglioma_amplifications-Extended_Data_Table_2_Significant_regions_of_DNA_copy-number_alterations_by_DNA_methylation_class; 41591_2023_2255_MOESM4_ESM.xlsx-Ganglioglioma_deletions-Extended_Data_Table_2_Significant_regions_of_DNA_copy-number_alterations_by_DNA_methylation_class; 41591_2023_2255_MOESM4_ESM.xlsx-DNET_amplifications-Unnamed_2; and 7 more
Caption: methylation classes (Fig. 1c, Extended Data Fig. 1 and Supplementary Table 1). Besides LGG (**2**)  Supplementary Table 2
Genes (15): OR11H12, OR11H2, OR4K1, OR4K13, OR4K14, OR4K15, OR4K17, OR4K2, OR4K5, OR4L1, OR4M1, OR4N2, OR4Q3, POTEG, POTEM

Column: 41591_2023_2255_MOESM4_ESM.xlsx-PA_midline_deletions-Extended_Data_Table_2_Significant_regions_of_DNA_copy-number_alterations_by_DNA_methylation_class; 41591_2023_2255_MOESM4_ESM.xlsx-Ganglioglioma_deletions-Unnamed_7
Caption: methylation classes (Fig. 1c, Extended Data Fig. 1 and Supplementary Table 1). Besides LGG (**2**)  Supplementary Table 2
Genes (35): OR10AG1, OR5AK2, OR5AP2, OR5AR1, OR5AS1, OR5D16, OR5F1, OR5I1, OR5J2, OR5M1, OR5M10, OR5M11, OR5M3, OR5M8, OR5M9, OR5T1, OR5T2, OR5T3, OR5W2, OR8H1, OR8H2, OR8H3, OR8I2, OR8J1, OR8J3, OR8K1, OR8K3, OR8K5, OR8U1, OR8U3, OR8U8, OR9G1, OR9G4, OR9G9, TRIM51

Column: 41591_2023_2255_MOESM4_ESM.xlsx-PA_midline_deletions-Unnamed_2
Caption: methylation classes (Fig. 1c, Extended Data Fig. 1 and Supplementary Table 1). Besides LGG (**2**)  Supplementary Table 2
Genes (11): CABS1, CSN1S1, CSN2, CSN3, FDCSP, HTN1, HTN3, ODAM, PRR27, SMR3A, STATH

Column: 41591_2023_2255_MOESM4_ESM.xlsx-PA_midline_deletions-Unnamed_3; 41591_2023_2255_MOESM4_ESM.xlsx-PA-GG_hem_deletions-Unnamed_2; 41591_2023_2255_MOESM4_ESM.xlsx-EPN_PFA_deletions-Unnamed_5
Caption: methylation classes (Fig. 1c, Extended Data Fig. 1 and Supplementary Table 1). Besides LGG (**2**)  Supplementary Table 2
Genes (6): ARL17A, ARL17B, KANSL1, LRRC37A, LRRC37A2, STH

Column: 41591_2023_2255_MOESM4_ESM.xlsx-PA_midline_deletions-Unnamed_8
Caption: methylation classes (Fig. 1c, Extended Data Fig. 1 and Supplementary Table 1). Besides LGG (**2**)  Supplementary Table 2
Genes (8): CACNA2D1, CD36, HGF, PCLO, SEMA3A, SEMA3C, SEMA3D, SEMA3E

Column: 41591_2023_2255_MOESM4_ESM.xlsx-PA_midline_deletions-Unnamed_10
Caption: methylation classes (Fig. 1c, Extended Data Fig. 1 and Supplementary Table 1). Besides LGG (**2**)  Supplementary Table 2
Genes (16): OR11H12, OR11H2, OR4K1, OR4K13, OR4K14, OR4K15, OR4K17, OR4K2, OR4K5, OR4L1, OR4M1, OR4N2, OR4N5, OR4Q3, POTEG, POTEM

Column: 41591_2023_2255_MOESM4_ESM.xlsx-PA_midline_deletions-Unnamed_18
Caption: methylation classes (Fig. 1c, Extended Data Fig. 1 and Supplementary Table 1). Besides LGG (**2**)  Supplementary Table 2
Genes (64): CD14, DND1, HARS1, HARS2, IK, NDUFA2, PCDHA1, PCDHA10, PCDHA11, PCDHA12, PCDHA13, PCDHA2, PCDHA3, PCDHA4, PCDHA5, PCDHA6, PCDHA7, PCDHA8, PCDHA9, PCDHAC1, PCDHAC2, PCDHB1, PCDHB10, PCDHB11, PCDHB12, PCDHB13, PCDHB14, PCDHB15, PCDHB16, PCDHB2, PCDHB3, PCDHB4, PCDHB5, PCDHB6, PCDHB7, PCDHB8, PCDHB9, PCDHGA1, PCDHGA10, PCDHGA11, PCDHGA12, PCDHGA2, PCDHGA3, PCDHGA4, PCDHGA5, PCDHGA6, PCDHGA7, PCDHGA8, PCDHGA9, PCDHGB1, PCDHGB2, PCDHGB3, PCDHGB4, PCDHGB5, PCDHGB6, PCDHGB7, PCDHGC3, PCDHGC4, PCDHGC5, SLC25A2, TAF7, TMCO6, WDR55, ZMAT2

Column: 41591_2023_2255_MOESM4_ESM.xlsx-PA_midline_deletions-Unnamed_20; 41591_2023_2255_MOESM4_ESM.xlsx-IHG_deletions-Unnamed_3
Caption: methylation classes (Fig. 1c, Extended Data Fig. 1 and Supplementary Table 1). Besides LGG (**2**)  Supplementary Table 2
Genes (7): ALX1, LRRIQ1, MGAT4C, NTS, RASSF9, SLC6A15, TSPAN19

Column: 41591_2023_2255_MOESM4_ESM.xlsx-PA_midline_deletions-Unnamed_23
Caption: methylation classes (Fig. 1c, Extended Data Fig. 1 and Supplementary Table 1). Besides LGG (**2**)  Supplementary Table 2
Genes (732): ABCA1, ABCA2, ABHD17B, ABITRAM, ABL1, ABO, ACER2, ACO1, ACTL7A, ACTL7B, ADAMTS13, ADAMTSL1, ADAMTSL2, ADGRD2, AGPAT2, AGTPBP1, AIF1L, AJM1, AK1, AK3, AK8, AKNA, ALAD, ALDH1A1, ALDH1B1, ALDOB, ALG2, AMBP, ANAPC2, ANGPTL2, ANKRD18A, ANKRD18B, ANKRD20A1, ANKS6, ANP32B, ANXA1, AOPEP, APBA1, APTX, AQP3, AQP7, ARHGEF39, ARID3C, ARPC5L, ARRDC1, ASB6, ASPN, ASS1, ASTN2, ATOSB, ATP6V1G1, AUH, B4GALT1, BAAT, BAG1, BARHL1, BARX1, BBLN, BHLHE40, BICD2, BNC2, BRD10, BRD3, BRD3OS, BSPRY, C5, C8G, C9orf152, C9orf153, C9orf40, C9orf43, C9orf50, C9orf57, C9orf72, C9orf78, C9orf85, CA9, CAAP1, CACFD1, CACNA1B, CAMSAP1, CARD19, CARD9, CARNMT1, CAVIN4, CCDC107, CCDC171, CCDC180, CCDC183, CCIN, CCL19, CCL21, CCL27, CD274, CD72, CDC14B, CDC26, CDC37L1, CDK20, CDK5RAP2, CDK9, CDKN2A, CDKN2B, CEL, CEMIP2, CENPP, CEP78, CER1, CERCAM, CFAP157, CFAP77, CFAP95, CHMP5, CIMIP2A, CIMIP2B, CIZ1, CKS2, CLIC3, CLTA, CNTFR, CNTLN, CNTNAP3, CNTNAP3B, CNTRL, COL15A1, COL27A1, COL5A1, COQ4, CORO2A, CRAT, CRB2, CREB3, CTNNAL1, CTSL, CTSV, CYLC2, CYSRT1, DAB2IP, DAPK1, DBH, DCAF10, DCAF12, DCTN3, DDX31, DENND1A, DENND4C, DIPK1B, DIRAS2, DMAC1, DMRT1, DMRT2, DMRT3, DMRTA1, DNAI1, DNAJA1, DNAJB5, DNAJC25, DNAJC25-GNG10, DNLZ, DNM1, DOCK8, DOLK, DOLPP1, DPH7, DPM2, DPP7, DYNC2I2, ECM2, ECPAS, EDF1, EEIG1, EGFL7, EHMT1, ELAVL2, ELP1, ENDOG, ENG, ENHO, ENTPD2, ENTPD8, ENTR1, ENTREP1, EPB41L4B, EQTN, ERCC6L2, ERMP1, ERP44, EXD3, EXOSC2, EXOSC3, FAM120A, FAM120AOS, FAM163B, FAM219A, FAM221B, FAM78A, FANCC, FANCG, FBP1, FBP2, FBXO10, FBXW2, FBXW5, FCN1, FCN2, FGD3, FIBCD1, FKBP15, FKTN, FNBP1, FOCAD, FOXB2, FOXD4, FOXD4L3, FOXD4L4, FOXD4L5, FOXD4L6, FOXE1, FPGS, FREM1, FRMD3, FRMPD1, FRRS1L, FSD1L, FUBP3, FUT7, FXN, GABBR2, GADD45G, GALNT12, GALT, GAPVD1, GARNL3, GAS1, GBA2, GBGT1, GCNT1, GDA, GFI1B, GGTA1, GKAP1, GLDC, GLE1, GLIPR2, GLIS3, GLT6D1, GNA14, GNAQ, GNE, GNG10, GOLGA1, GOLGA2, GOLM1, GPR107, GPR21, GPSM1, GRHPR, GRIN1, GRIN3A, GSN, GTF3C4, GTF3C5, HABP4, HACD4, HAUS6, HDHD3, HEMGN, HINT2, HNRNPK, HRCT1, HSD17B3, HSDL2, HSPA5, IARS1, IDNK, IER5L, IFNA1, IFNA10, IFNA13, IFNA14, IFNA16, IFNA17, IFNA2, IFNA21, IFNA4, IFNA5, IFNA6, IFNA7, IFNA8, IFNB1, IFNE, IFNK, IFNW1, IFT74, IGFBPL1, IL11RA, IL33, INIP, INPP5E, INSL4, INSL6, INVS, IPPK, ISCA1, JAK2, KANK1, KCNT1, KCNV2, KDM4C, KIAA1958, KIF12, KIF24, KIF27, KLF4, KLF9, KLHL9, KYAT1, LAMC3, LCN1, LCN10, LCN12, LCN15, LCN2, LCN6, LCN8, LCN9, LCNL1, LHX2, LHX3, LHX6, LINGO2, LMX1B, LPAR1, LRRC19, LRRC26, LRRC8A, LRSAM1, LURAP1L, MAMDC2, MAMDC4, MAN1B1, MAPKAP1, MED22, MED27, MEGF9, MELK, MIGA2, MLANA, MLLT3, MOB3B, MORN5, MPDZ, MRPL41, MRPL50, MRPS2, MRRF, MSANTD3, MSANTD3-TMEFF1, MSMP, MTAP, MUSK, MVB12B, MYMK, MYORG, NAA35, NACC2, NAIF1, NANS, NCBP1, NCS1, NDOR1, NDUFA8, NDUFB6, NEK6, NELFB, NFIB, NFIL3, NFX1, NIBAN2, NINJ1, NIPSNAP3A, NIPSNAP3B, NMRK1, NOL6, NOL8, NOTCH1, NOXA1, NPDC1, NPR2, NR4A3, NR5A1, NR6A1, NRARP, NSMF, NTMT1, NTNG2, NTRK2, NUDT2, NUP188, NUP214, NUTM2F, NUTM2G, NXNL2, OBP2A, OBP2B, ODF2, OGN, OLFM1, OLFML2A, OMD, OR13C2, OR13C3, OR13C4, OR13C5, OR13C8, OR13C9, OR13D1, OR13F1, OR13J1, OR1B1, OR1J1, OR1J2, OR1J4, OR1K1, OR1L1, OR1L3, OR1L4, OR1L6, OR1L8, OR1N1, OR1N2, OR1Q1, OR2K2, OR2S2, OR5C1, ORM1, ORM2, OSTF1, PABIR1, PAEP, PALM2AKAP2, PAPPA, PAX5, PAXX, PBX3, PCSK5, PDCD1LG2, PDCL, PGAP4, PGM5, PHF19, PHF2, PHPT1, PHYHD1, PIERCE1, PIGO, PIP5K1B, PIP5KL1, PKN3, PLAA, PLGRKT, PLIN2, PLPP6, PLPP7, PLPPR1, PMPCA, PNPLA7, POLE3, POLR1E, POMT1, PPP1R26, PPP3R2, PPP6C, PRDM12, PRKACG, PRPF4, PRRC2B, PRRX2, PRSS3, PRUNE2, PRXL2C, PSAT1, PSIP1, PSMB7, PSMD5, PTAR1, PTBP3, PTCH1, PTGDS, PTGES, PTGES2, PTGR1, PTGS1, PTPA, PTPDC1, PTPN3, PTPRD, PTRH1, PUM3, QNG1, QRFP, QSOX2, RAB14, RABEPK, RABGAP1, RABL6, RAD23B, RALGDS, RALGPS1, RANBP6, RAPGEF1, RASEF, RBM18, RC3H2, RCL1, RECK, REXO4, RFK, RFX3, RGP1, RGS3, RIC1, RIGI, RLN1, RLN2, RMI1, RNF183, RNF20, RNF208, RNF224, RNF38, ROR2, RORB, RPL12, RPL35, RPL7A, RPP25L, RPS6, RRAGA, RUSC2, RXRA, S1PR3, SAPCD2, SARDH, SAXO1, SCAI, SEC16A, SEC61B, SECISBP2, SEMA4D, SET, SETX, SH2D3C, SH3GL2, SH3GLB2, SHB, SHC3, SHOC1, SIGMAR1, SIT1, SLC1A1, SLC24A2, SLC25A25, SLC25A51, SLC27A4, SLC28A3, SLC2A6, SLC2A8, SLC31A1, SLC31A2, SLC34A3, SLC35D2, SLC44A1, SLC46A2, SLC71A2, SMARCA2, SMC2, SMC5, SMU1, SNAPC3, SNAPC4, SNX30, SOHLH1, SPACA9, SPAG8, SPATA31A1, SPATA31A3, SPATA31A5, SPATA31A6, SPATA31A7, SPATA31C1, SPATA31C2, SPATA31D1, SPATA31D4, SPATA31E1, SPATA31F1, SPATA31G1, SPATA6L, SPIN1, SPINK4, SPMIP6, SPOUT1, SPTAN1, SPTLC1, SSNA1, ST6GALNAC4, ST6GALNAC6, STKLD1, STOM, STOML2, STPG3, STRBP, STX17, STXBP1, SURF1, SURF2, SURF4, SURF6, SUSD1, SUSD3, SVEP1, SWI5, SYK, TAF1L, TAL2, TBC1D13, TBC1D2, TDRD7, TEK, TESK1, TEX10, TGFBR1, TJP2, TLE1, TLE4, TLN1, TLR4, TMC1, TMEFF1, TMEM141, TMEM203, TMEM215, TMEM245, TMEM250, TMEM252, TMEM268, TMEM38B, TMEM8B, TMOD1, TNC, TNFSF15, TNFSF8, TOMM5, TOPORS, TOR1A, TOR1B, TOR2A, TOR4A, TPD52L3, TPM2, TPRN, TRAF1, TRAF2, TRIM14, TRIM32, TRMO, TRMT10B, TRPM3, TRPM6, TRUB2, TSC1, TSTD2, TTC16, TTC39B, TTF1, TTLL11, TUBB4B, TUSC1, TUT7, TXN, TXNDC8, TYRP1, UAP1L1, UBAC1, UBAP1, UBAP2, UBE2R2, UBQLN1, UCK1, UGCG, UHRF2, UNC13B, URM1, USP20, VAV2, VCP, VLDLR, VPS13A, WASHC1, WDR31, WDR38, WDR5, WHRN, WNK2, XPA, ZBTB26, ZBTB34, ZBTB43, ZBTB5, ZBTB6, ZCCHC7, ZDHHC12, ZDHHC21, ZER1, ZFAND5, ZFP37, ZMYND19, ZNF169, ZNF189, ZNF367, ZNF462, ZNF483, ZNF484, ZNF510, ZNF618, ZNF658, ZNF782, ZNF79, ZNF883, ZNG1A, ZNG1E, ZNG1F
